Paper: PMC8602907
Source: Rummagene, which extracts columns of genes from supplementary tables. Genes are given as human symbols even where the study used another organism, and not in the table's order.

Column: Table_2.xlsx-Sheet1-Unnamed_1
Caption: parameters were kept at the default. DEGs of each myeloid cell were shown in **Supplementary Table 3**  Gene lists of signatures used to explore the functional heterogeneity of Immune Cells  Click here for additional data file
Genes (40): CCL13 CCL17 CCL18 CCL20 CCL22 CCL24 CCL4 CD163 CD276 CLEC7A CSF1R CTSA CTSB CTSC CTSD EGF FASLG FN1 IL10 IL4I1 IL4R IRF4 LYVE1 MMP14 MMP19 MMP9 MRC1 MSR1 SIGLEC1 TGFB1 TGFB2 TGFB3 TNFSF12 TNFSF8 VEGFA VEGFB VEGFC VEGFD VTCN1 WNT7B

Column: Table_2.xlsx-Sheet1-Unnamed_2
Genes (25): CCND2 CCNE1 CD44 CXCR4 E2F3 EDN1 EZH2 FGF18 FGFR1 FYN HEY1 ITGAV JAG1 JAG2 MMP9 NOTCH1 PDGFA PTK2 SPP1 STC1 TNFAIP6 TYMP VAV2 VCAN VEGFA

Column: Table_2.xlsx-Sheet1-Unnamed_3
Genes (264): ACVR1 ACVR1B ACVR2A ACVR2B ACVRL1 AMH AMHR2 BMP2 BMP7 BMPR1A BMPR1B BMPR2 CCL1 CCL11 CCL13 CCL14 CCL15 CCL16 CCL17 CCL18 CCL19 CCL2 CCL20 CCL21 CCL22 CCL23 CCL24 CCL25 CCL26 CCL27 CCL28 CCL3 CCL3L1 CCL3L3 CCL4 CCL4L2 CCL5 CCL7 CCL8 CCR1 CCR10 CCR2 CCR3 CCR4 CCR5 CCR6 CCR7 CCR8 CCR9 CD27 CD40 CD40LG CD70 CLCF1 CNTF CNTFR CRLF2 CSF1 CSF1R CSF2 CSF2RA CSF2RB CSF3 CSF3R CTF1 CX3CL1 CX3CR1 CXCL1 CXCL10 CXCL11 CXCL12 CXCL13 CXCL14 CXCL16 CXCL2 CXCL3 CXCL5 CXCL6 CXCL8 CXCL9 CXCR1 CXCR2 CXCR3 CXCR4 CXCR5 CXCR6 EDA EDA2R EDAR EGF EGFR EPO EPOR FAS FASLG FLT1 FLT3 FLT3LG FLT4 GDF5 GH1 GH2 GHR HGF IFNA1 IFNA10 IFNA13 IFNA14 IFNA16 IFNA17 IFNA2 IFNA21 IFNA4 IFNA5 IFNA6 IFNA7 IFNA8 IFNAR1 IFNAR2 IFNB1 IFNE IFNG IFNGR1 IFNGR2 IFNK IFNL1 IFNL2 IFNL3 IFNLR1 IFNW1 IL10 IL10RA IL10RB IL11 IL11RA IL12A IL12B IL12RB1 IL12RB2 IL13 IL13RA1 IL15 IL15RA IL17A IL17B IL17RA IL17RB IL18 IL18R1 IL18RAP IL19 IL1A IL1B IL1R1 IL1R2 IL1RAP IL2 IL20 IL20RA IL20RB IL21 IL21R IL22 IL22RA1 IL22RA2 IL23A IL23R IL24 IL25 IL26 IL2RA IL2RB IL2RG IL3 IL3RA IL4 IL4R IL5 IL5RA IL6 IL6R IL6ST IL7 IL7R IL9 IL9R INHBA INHBB INHBC INHBE KDR KIT KITLG LEP LEPR LIF LIFR LTA LTB LTBR MET MPL NGFR OSM OSMR PDGFA PDGFB PDGFC PDGFRA PDGFRB PF4 PF4V1 PLEKHO2 PPBP PRL PRLR RELT TGFB1 TGFB2 TGFB3 TGFBR1 TGFBR2 TNF TNFRSF10A TNFRSF10B TNFRSF10C TNFRSF10D TNFRSF11A TNFRSF11B TNFRSF12A TNFRSF13B TNFRSF13C TNFRSF14 TNFRSF17 TNFRSF18 TNFRSF19 TNFRSF1A TNFRSF1B TNFRSF21 TNFRSF25 TNFRSF4 TNFRSF6B TNFRSF8 TNFRSF9 TNFSF10 TNFSF11 TNFSF12 TNFSF13 TNFSF13B TNFSF14 TNFSF15 TNFSF18 TNFSF4 TNFSF8 TNFSF9 TPO TSLP VEGFA VEGFB VEGFC VEGFD XCL1 XCL2 XCR1

Column: Table_2.xlsx-Sheet1-Unnamed_4
Genes (47): ACKR2 ACKR3 ACKR4 AGER CD163 CD163L1 CD36 CD5 CD5L CD6 CFI COLEC12 CXCL16 DMBT1 ENDOU ENPP1 ENPP2 HHIPL1 LGALS3BP LOXL2 LOXL3 LOXL4 LRP1 MARCO MEGF10 MSR1 PGBD1 PRG4 PRSS12 SCARA3 SCARA5 SCARB1 SCARB2 SCARF1 SCARF2 SCART1 SSC4D SSC5D STAB1 STAB2 TMPRSS13 TMPRSS15 TMPRSS2 TMPRSS3 TMPRSS4 TMPRSS5 VTN

Column: Table_2.xlsx-Sheet1-Unnamed_5
Genes (27): ADAMTS4 ADAMTS5 CA9 COL11A1 COL1A1 COL1A2 COL3A1 COL4A1 COL5A1 ELN FN1 LAMA3 LAMB3 LAMC2 LGALS7 LGALS9 LOX MMP1 MMP11 MMP12 MMP2 MMP3 MMP7 MMP9 PLOD2 TNC VTN

Column: Table_2.xlsx-Sheet1-Unnamed_6
Genes (185): ACE ACTR10 ACTR1A ACTR1B AP1B1 AP1G1 AP1M1 AP1M2 AP1S1 AP1S2 AP1S3 AP2A1 AP2A2 AP2B1 AP2M1 AP2S1 ARF1 B2M BCAP31 CALR CANX CAPZA1 CAPZA2 CAPZA3 CAPZB CD207 CD209 CD36 CD74 CENPE CHUK CLEC4A CLEC4M CLTA CLTC CTSD CTSE CTSF CTSL CTSS CTSV CYBA CYBB DCTN1 DCTN2 DCTN3 DCTN4 DCTN5 DCTN6 DNM2 DYNC1H1 DYNC1I1 DYNC1I2 DYNC1LI1 DYNC1LI2 DYNLL1 DYNLL2 ERAP1 ERAP2 FCER1G FCGR1A FCGR2B HFE HLA-A HLA-B HLA-C HLA-DMA HLA-DMB HLA-DOA HLA-DOB HLA-DPA1 HLA-DPB1 HLA-DQA1 HLA-DQA2 HLA-DQB1 HLA-DQB2 HLA-DRA HLA-DRB1 HLA-DRB3 HLA-DRB4 HLA-DRB5 HLA-E HLA-F HLA-G IFI30 IKBKB IKBKG ITGAV ITGB5 KIF11 KIF15 KIF18A KIF22 KIF26A KIF2A KIF2B KIF2C KIF3A KIF3B KIF3C KIF4A KIF4B KIF5A KIFAP3 KLC1 KLC2 LAG3 LGMN LNPEP MARCHF1 MR1 NCF1 NCF2 NCF4 OSBPL1A PDIA3 PSMA1 PSMA2 PSMA3 PSMA4 PSMA5 PSMA6 PSMA7 PSMA8 PSMB1 PSMB10 PSMB11 PSMB2 PSMB3 PSMB4 PSMB5 PSMB6 PSMB7 PSMB8 PSMB9 PSMC1 PSMC2 PSMC3 PSMC4 PSMC5 PSMC6 PSMD1 PSMD10 PSMD11 PSMD12 PSMD13 PSMD14 PSMD2 PSMD3 PSMD4 PSMD5 PSMD6 PSMD7 PSMD8 PSMD9 PSME1 PSME2 PSME3 PSME4 PSMF1 PYCARD RAB7A RACGAP1 RILP SAR1B SEC13 SEC22B SEC23A SEC24A SEC24B SEC24C SEC24D SEC31A SH3GL2 SLC11A1 SNAP23 SPTBN2 TAP1 TAP2 TAPBP TAPBPL TRAF6 TREM2 VAMP3 VAMP8

Column: Table_2.xlsx-Sheet1-Unnamed_7
Genes (5): CD40 CD80 CD83 CD86 RELB

Column: Table_4.xlsx-mean_arcsinh-transformed_values-Atigen
Caption: The mean arcsinh-transformed values of 42 markers in macrophages of each patient, obtained through CyTOF sequencing  Click here for additional data file
Genes (27): CCR6 CCR7 CD14 CD163 CD19 CD274 CD28 CD33 CD38 CD4 CD68 CD69 CD86 CEACAM8 CTLA4 CXCR3 ENTPD1 FCGR1A GZMB ICOS ITGAE LAG3 MRC1 MSR1 NCAM1 PTPRC SIGLEC1

Column: Table_3.xlsx-Discovery_Single-Cell_Data-Unnamed_6
Caption: Differentially Expressed Genes among Myeloid clusters in the discovery single-cell data and validation single-cell data 1  Click here for additional data file
Genes (426): ACP5 ACTB ACTG1 ADCYAP1 AIF1 ALDH2 ALDOA ALOX5AP ANXA1 ANXA6 APOC1 APOE APP AREG ARHGDIB ARL6IP1 ARPC3 ASAH1 B2M BAG3 BASP1 BCL11A BCL2A1 BIRC3 BTG1 BTG2 C12orf75 C1QA C1QB C1QC C1orf54 CACYBP CALHM6 CALM2 CARD16 CCDC50 CCL13 CCL17 CCL18 CCL19 CCL2 CCL22 CCL3 CCL4 CCL7 CCND1 CCNI CCR7 CD14 CD163 CD1A CD1C CD1E CD207 CD37 CD48 CD52 CD59 CD63 CD68 CD69 CD74 CD83 CD9 CDKN1A CES1 CFD CFLAR CFP CHI3L1 CKLF CKS1B CKS2 CLEC10A CLEC9A CLIC3 CLN8 CLU COMMD6 CORO1A COTL1 COXFA4 COXFA4L3 CPA3 CPNE3 CPVL CRIP1 CSF2RA CST3 CST7 CSTB CTSB CTSC CTSD CTSG CTSL CTSS CTSZ CXCL10 CXCL8 CXCL9 CXCR3 CXCR4 CYB561A3 CYBA CYTIP DAB2 DAPP1 DDIT4 DDX5 DEPP1 DERL3 DNAJA1 DNAJB1 DNASE1L3 DUSP1 DUSP4 EBI3 EEF1A1 EEF1B2 EEF1D EEF2 EIF1 EIF3E EIF4A2 ELOB ERP29 F13A1 FABP4 FABP5 FAU FBP1 FCER1A FCER1G FCGBP FCGR3A FCGRT FCN1 FGL2 FKBP4 FN1 FOLR2 FOS FOXP1 FSCN1 FTH1 FTL FUCA1 FUT7 FXYD5 G0S2 GADD45A GAPDH GATA2 GBP1 GCHFR GDI2 GLRX GLUL GMFG GPNMB GPR183 GPX4 GRN GRSF1 GSN GSTP1 GZMB H2AZ1 H2AZ2 H3-3A H3-3B HBB HDC HERPUD1 HINT1 HLA-A HLA-B HLA-C HLA-DMA HLA-DPA1 HLA-DPB1 HLA-DQA1 HLA-DQB1 HLA-DQB2 HLA-DRA HLA-DRB1 HLA-DRB5 HLA-E HMGB1 HMGB2 HMGN2 HMOX1 HNRNPA1 HPGD HPGDS HSP90AA1 HSP90AB1 HSPA1A HSPA1B HSPA6 HSPA8 HSPB1 HSPD1 HSPE1 HSPH1 ID2 IDO1 IER2 IFI27 IFI6 IFITM2 IFITM3 IGLL5 IL1RN IL22RA2 IL32 IL33R IL7R IRF4 IRF7 IRF8 ISG15 ITM2B ITM2C JAML JCHAIN JUNB KIF2A KIT KRT19 LAMP3 LAMP5 LAPTM4A LAT LDHA LGALS1 LGALS2 LGALS3 LGMN LILRA4 LILRA5 LILRB2 LIMD2 LIPA LRRC26 LSP1 LST1 LTA4H LTB LTC4S LY6E LYZ MAOB MAP1A MARCKS MARCKSL1 MARCO MCEMP1 MIF MMP7 MMP9 MS4A4A MS4A6A MS4A7 MSR1 MT-CO1 MT-CO2 MT-CO3 MT-CYB MT-ND1 MT-ND2 MT-ND3 MT-ND4 MT1E MT1F MT1G MT1H MT1M MT1X MT2A MYL12A MZB1 NAAA NACA NAP1L1 NBEAL1 NDRG2 NFKBIA NOP53 NPM1 NSMCE1 NUB1 NUCKS1 NUPR1 PABPC1 PARK7 PAXX PCLAF PDK4 PFDN5 PFN1 PKIB PKM PLAC8 PLAUR PLD3 PLD4 PLIN2 PLP2 PLTP PMAIP1 PNRC1 POU2F2 PPA1 PPP1R14B PPT1 PRDX6 PRELID1 PSAP PSMB9 PSME2 PTGDS PTMA PTPRC PTPRCAP PTTG1 RAB32 RAC2 RACK1 RARRES1 RASSF4 RBP4 RETN RGCC RGS1 RGS10 RGS13 RGS2 RHEX RHOB RNASE1 RNASE6 S100A10 S100A11 S100A4 S100A6 S100A8 S100A9 S100B SAMSN1 SAT1 SDC2 SEC61B SELENOP SELL SERPINA1 SERPINF1 SERPINH1 SH3BGRL3 SLC18A2 SLC25A6 SLC2A3 SLC40A1 SMPD3 SNX10 SNX3 SOCS1 SOD2 SOX4 SPCS1 SPIB SPP1 SRGN SRP14 SSR4 STK4 STMN1 STXBP2 SUB1 TACSTD2 TAGLN2 TAP1 TCF4 TCL1A TIMP1 TKT TMEM176A TMEM176B TMSB10 TMSB4X TPI1 TPM2 TPSAB1 TPT1 TSC22D1 TSC22D3 TSPAN13 TSPO TUBA1B TUBA1C TUBB TXN TXNIP TYMP UBB UBC UBE2C UCP2 UGCG UPP1 VAMP5 VASP VCAN VIM VMO1 VSIG4 VSIR VWA5A WSB1 YBX1 YWHAH ZFAND2A ZFP36 ZFP36L1 ZFP36L2

Column: Table_3.xlsx-Validation_Single-Cell_Data_1-Unnamed_6
Caption: Differentially Expressed Genes among Myeloid clusters in the discovery single-cell data and validation single-cell data 1  Click here for additional data file
Genes (226): ABCG1 ACP5 ALDH2 ALOX5 ALOX5AP ANP32B ANXA2 APOC1 APOE AQP1 AREG ATF3 BAG3 BASP1 BTG1 C1QA C1QB C1QC C3 CALR CCL13 CCL18 CCL20 CCL3 CCL3L3 CCL4 CCL4L2 CD163 CD44 CD52 CD59 CD74 CD83 CHI3L1 CHIT1 CKS1B COTL1 CTSD CTSL CTSZ CXCL10 CXCL2 CXCL3 CXCL8 CXCL9 CXCR4 DNAJA4 DNAJB1 DUSP1 DUSP2 DUSP4 EEF1B2 EGR1 EMP1 ENO1 EPAS1 EREG ETS1 F13A1 FABP4 FABP5 FCGRT FCN1 FN1 FOLR2 FOS FOSB FTL FUCA1 FYN G0S2 GADD45B GAPDH GBP1 GM2A GPNMB GRN GSN H2AZ1 H4C3 HLA-DPA1 HLA-DPB1 HLA-DQA1 HLA-DRA HLA-DRB1 HLA-DRB5 HMGB1 HMGB2 HMGN2 HMOX1 HSP90AA1 HSP90AB1 HSPA1A HSPA1B HSPA5 HSPA6 HSPA8 HSPB1 HSPD1 HSPE1 HSPH1 IER2 IER3 IER5 IFI44L IFI6 IFIT1 IFIT2 IFIT3 IFITM3 IL1B IL1RN IL33R INHBA IRF1 ISG15 ITGB2 ITM2B JCHAIN JUN JUNB KCTD12 KLF6 LGMN LIPA LPL LTA4H LY6E LYZ MAFB MARCO MCL1 MGP MKI67 MMP12 MMP7 MMP9 MRC1 MS4A6A MT-ATP6 MT-CO1 MT-CO3 MT-CYB MT-ND1 MT-ND2 MT-ND3 MT-ND4 MT1E MT1F MT1G MT1H MT1X MT2A MX1 NCOR2 NFATC1 NFKBIA NFKBIZ NR4A2 OLR1 PDLIM1 PEA15 PECAM1 PLAUR PLEK PLIN2 PLTP PPIF PPP1R15A PSAP PTMA RGS1 RGS2 RNASE1 RPL10 RPL13A RPL21 RPL36A RPL41 RPS11 RPS23 RPS25 RPS27 RPS27A RPS29 RPS8 RSAD2 S100A10 SCD SDS SELENOP SERPINA1 SERPING1 SERPINH1 SH3BGRL3 SLC2A3 SLC40A1 SLCO2B1 SOD2 SPARCL1 SPOCK2 SPP1 SRGN STAT1 STMN1 TGFBI THBS1 TIMP1 TIMP3 TMEM176B TNF TNFAIP3 TUBA1B TUBB TXNIP TYMP UBB UBC VCAN VSIG4 VWF WARS1 ZFAND2A ZFP36 ZFP36L2 ZNF331

Column: Table_5.xlsx-discovery_single-cell_data-Unnamed_7
Caption: Differentially Expressed Genes of TAMs from Different Sexes in the discovery single-cell data and validation single-cell data 1  Click here for additional data file
Genes (64): ALOX5AP ANXA1 APOE B2M C1QA C1QB C1QC CALHM6 CCL18 CCL8 CSTB CTSB CXCL10 CXCL9 EPSTI1 FABP4 FABP5 FBP1 FN1 FTH1 FTL GBP1 GCHFR HBA1 HBA2 HBB HLA-A HLA-C HLA-DRB1 HLA-DRB5 HLA-E IFI27 IFI6 IFITM3 IGLL5 IGSF6 ISG15 ISG20 LAP3 LGALS1 LY6E LYZ MARCO MMP9 MNDA MT-ND2 MX1 PSMB9 PSME2 RGS1 RPS4X S100A10 S100A4 S100A6 SERPINA1 SPP1 STAT1 TIMP1 TNFSF10 TNFSF13B TXNIP TYMP VAMP5 VIM

Column: Table_5.xlsx-validation_single-cell_data_1-Unnamed_0; Table_5.xlsx-validation_single-cell_data_1-gene
Caption: Differentially Expressed Genes of TAMs from Different Sexes in the discovery single-cell data and validation single-cell data 1  Click here for additional data file
Genes (15): B2M C1QC CHIT1 CXCL8 CXCL9 EGR1 FN1 GPNMB HLA-DRB5 LYZ MT-ND1 PLIN2 RPL23 SPP1 THBS1
